Source: Rummagene, which extracts columns of genes from supplementary tables. Genes are given as human symbols even where the study used another organism, and not in the table's order.

Genes (22): ACE, CPVL, ACACB, SFI1, PLCE1, REN, CHN2, LIMK2, NPHS1, CNDP1, ACTN4, CARS1, FRMD3, MYH9, APOL1, TRPC6, RPS12, NOS3, NPHS2, ELMO1, AGTR1, CNDP2
Column: pone.0088273.s003.docx-0-Identifier
Caption: **Table S1**  Proposed T2D-ESRD susceptibility loci identified for follow-up study in the African American T2D-ESRD cohort. (DOCX)  Click here for additional data file

Paper: PMC3923777
